Paper: PMC11876958
Gene lists read by software from the paper's tables and supplementary files (Rummagene). Names were converted to human gene symbols, whatever the organism studied; row order is not kept.

Column: cir-24-0298_table_s04_supps04.pdf-0-Marker
Genes (5): CD4, CD44, CD8A, PTPRC, SELL
